Paper: PMC8751298
Gene lists read by software from the paper's tables and supplementary files (Rummagene). Names were converted to human gene symbols, whatever the organism studied; row order is not kept.

Column: 12863_2021_1019_MOESM1_ESM.docx-0-IRFs
Caption: in PC in Oncomine database. The results were shown in Fig. 1 and Table **S1**  Additional file 1
Genes (7): IRF3, IRF9, IRF8, IRF6, IRF5, IRF7, IRF4
